Gene lists read by software from the paper's tables and supplementary files (Rummagene). Names were converted to human gene symbols, whatever the organism studied; row order is not kept.

Genes (93): ABCC12 ABLIM3 ADAMTS2 ADGRV1 AKT2 AOC1 AP1B1 ARRB2 AURKA CCDC33 CD47 CHD2 COL18A1 COL6A5 CPT1C CRACDL CUL4B CYP2U1 DHX34 DNAH7 DPRX DYNC2H1 FAM193B FANCA FARP2 FGD2 FILIP1 FOXP2 FREM2 HCN1 HCRTR2 HDLBP HGF HLCS IDH2 IFNA8 INPP5K IRF5 KCND1 KDM1A KIAA1549L KIRREL3 LEMD3 LPL MALRD1 MCM3 MCMDC2 MED12 MYL10 NF1 NPC1 NRG3 OAS1 PARN PAX3 PDE4DIP PDE6A PDE6B PEX10 PHACTR3 PIK3CG PIWIL3 POMT2 PRKCG RADIL RHOV RPS20 RPS6KC1 SLC15A2 SLC26A3 SLC35F2 SLCO1B1 SP3 SPATC1 STAG3 TBC1D2B TCEA1 THBD TIMD4 TMEM59L TPBG TRAF1 TTC5 VANGL2 VWF YEATS2 ZBED1 ZNF208 ZNF487 ZNF564 ZNF646 ZNF71 ZNF730
Column: vdaa078_suppl_supplementary_table_4.xlsx-Suppl_Table_X1_Lumosvar_Coding-Unnamed_0
Caption: the same clones and assessed the frequency of these variants across time (Figure 3; **Supplementary Table 4**)  Click here for additional data file

Genes (30): ALOXE3 AQP12B CEP68 DDC E2F8 ELP3 ESYT1 GALNS GPATCH2L GPR32 H2AC12 HMCN1 ITCH LAMC3 NF1 NPAP1 OMG PBK PCDH1 PTEN PTGS2 PTPRJ RPL22 SLC15A5 SPNS3 SYMPK TOP3B VEGFA ZBTB22 ZNF93
Column: vdaa078_suppl_supplementary_table_4.xlsx-GBM-004-Unnamed_0
Caption: the same clones and assessed the frequency of these variants across time (Figure 3; **Supplementary Table 4**)  Click here for additional data file

Genes (105): ABCC12 ACO2 ACTR1A ADAMTSL3 ADGRA1 ADGRG7 AGTR2 ALOX15 ATP12A ATP13A2 ATP8B2 B3GALT4 BLID BMS1 C10orf67 C3 CASP4 CASP9 CCNA1 CD101 CDCA2 CES3 CLPTM1 COG7 COL15A1 COL22A1 CRYGN CSF2RB DKK2 DYNC1I1 DYSF EFTUD2 EGFR EPG5 FAM149A FAM171A2 FLRT2 FLT4 FRAS1 GSS GTF3C1 HCN4 IGLON5 INTS9 IRS2 KANK2 KASH5 KIF21B KIF4A LGSN LOXHD1 LTBP2 LY9 LYPD5 MAN1B1 MX2 MYH2 NAA11 NAF1 NDRG3 NEK7 NPAP1 OR2AJ1 OR52E4 OR5K4 OSBPL6 PCDH15 PCDH19 PCDHA6 PCDHGA8 PEX16 PGM3 PGRMC2 PIK3CG PIWIL1 PLAA POM121L12 POU2F3 PPP6R3 PRR5 PTEN PXDNL RAB3C RANBP6 RYR2 SCAPER SEH1L SLC10A3 SNED1 SORL1 SPMIP7 SYNE1 TENM4 THBS1 TJP1 TMEM202 TMPRSS5 TSPYL5 TTC31 UBR4 UNC13C VGF VPS54 XAGE3 ZNF668
Column: vdaa078_suppl_supplementary_table_4.xlsx-GBM-007-Unnamed_0
Caption: the same clones and assessed the frequency of these variants across time (Figure 3; **Supplementary Table 4**)  Click here for additional data file

Genes (1431): ABCA2 ABCD3 ABI3BP ABL1 ACAN ACHE ACLY ACO1 ACTL8 ACTR5 ADAM12 ADAM15 ADAM33 ADAMTS12 ADAMTS18 ADAMTS20 ADAMTSL4 ADAR ADCY8 ADGB ADGRA1 ADGRA2 ADGRB1 ADGRB3 ADGRG4 ADGRG7 ADGRL1 ADIPOQ ADIPOR2 ADNP2 ADRB1 AFAP1 AFG3L2 AFM AFMID AGGF1 AGMAT AGPAT2 AHDC1 AHNAK AK9 AKAP11 AKAP6 AKNAD1 AKR1A1 ALKBH6 ALPK2 ALX3 ALYREF AMBRA1 AMER2 AMPD2 AMPH AMZ1 ANAPC4 ANGPT4 ANK2 ANKK1 ANKMY1 ANKRD23 ANKRD60 ANO1 ANXA4 ANXA7 AOX1 AP5Z1 APBA2 APOA4 APOB APOBR AQP8 AQP9 AQR ARHGAP20 ARHGAP23 ARHGAP31 ARHGAP39 ARHGAP9 ARHGEF15 ARHGEF17 ARHGEF4 ARHGEF40 ARID1B ARID5A ARMC2 ARPC1B ARSI ART4 ARVCF ASAP1 ASB3 ASCL1 ASPN ASRGL1 ATAD2B ATF1 ATG2B ATN1 ATP12A ATP13A4 ATP2A2 ATP2B4 ATP4A ATP5F1C ATP6V0A1 ATXN2 ATXN7 AVL9 B3GNT3 BACE1 BAHD1 BAZ2A BAZ2B BCAM BCAR3 BCAT2 BCCIP BCL11A BDP1 BFSP2 BICD1 BICD2 BIRC5 BIRC6 BKGD BLTP2 BLTP3A BMAL2 BMP2K BORCS6 BRAF BRCA1 BRCA2 BRD7 BRI3BP BRIP1 BRSK2 BSN BTAF1 C11orf65 C11orf96 C12orf56 C19orf47 C20orf144 C2CD5 C2orf81 C3orf22 C6 C6orf132 C6orf52 C9orf43 C9orf78 CABCOCO1 CACNA1D CACNA1F CACNA2D3 CACNB3 CALD1 CAMK2D CAMKV CAMSAP1 CAMSAP2 CARD11 CARM1 CASP2 CAST CATSPERG CBARP CBS CCDC102A CCDC141 CCDC149 CCDC18 CCDC180 CCDC186 CCDC40 CCDC57 CCL19 CCN2 CCN5 CCNB2 CCNH CCNO CCT4 CD1A CDC25A CDCA3 CDH19 CDH22 CDH3 CDH4 CDHR1 CDK18 CDK5 CDT1 CEACAM1 CEBPD CEBPG CEL CELSR2 CENPF CEP290 CEP350 CEP78 CEP85 CEP89 CERS4 CES5A CFAP144 CFAP45 CFHR4 CGGBP1 CGN CHAMP1 CHCT1 CHD5 CHD6 CHD7 CHD9 CHMP1A CHRNA4 CHRNE CHSY1 CIDEC CILP CIMAP2 CIMIP4 CKAP5 CKB CLASP2 CLCN2 CLEC12A CLEC1A CLIP1 CLIP3 CLK3 CLPTM1 CLU CLVS1 CMYA5 CNGA3 CNGA4 CNOT1 COBL COG2 COL10A1 COL11A1 COL12A1 COL14A1 COL26A1 COL27A1 COL4A4 COL5A1 COL6A3 COL7A1 COL8A1 COLEC11 COP1 COQ8A CORIN CORO1C COX20 CRACDL CROT CRTAP CRTC3 CRYBB1 CSF3R CSMD2 CSMD3 CSNK1G2 CSTF3 CTBP2 CTC1 CTCFL CTNNA1 CTNNA3 CTNS CTRC CTTNBP2 CTTNBP2NL CUEDC2 CUX2 CWH43 CYBA CYP3A7 CYP4F11 CYP4F22 DACH1 DBNL DCAF1 DCAF17 DCAF4 DCAF6 DCC DCDC1 DCHS1 DCST1 DCTN4 DDB2 DDI2 DDX18 DDX39B DDX3Y DDX42 DDX49 DDX56 DEFA6 DENND1B DENND3 DGCR2 DGKB DGKG DGKI DGKQ DHTKD1 DHX32 DHX40 DHX57 DICER1 DIDO1 DISP1 DIXDC1 DMP1 DMXL2 DNAH12 DNAH5 DNAH8 DNAH9 DNAJB2 DNAJC13 DNAJC5G DNAJC7 DNASE2 DNHD1 DNM1 DNM3 DNMT3A DNPEP DNTTIP1 DOCK2 DOCK6 DOK4 DPM1 DPYSL3 DROSHA DSCAML1 DST DTX1 DUSP16 DYNC1I1 DYNC1LI2 DYNC2I2 ECD ECE2 ECHDC1 ECPAS EDC4 EDRF1 EHMT2 EIF2AK4 EIF2B3 EIF3A EIF3F EIF4B ELAC2 ELAVL4 ELMOD3 ELN ELP1 ENO2 EP300 EPB41 EPB41L5 EPHB3 ERI1 ERI2 ERI3 ERO1B ESPL1 ETFA ETV3L EVI5 EVPL EVX2 EXOC2 EXOC4 EXOC6 EXOSC10 EXTL3 EYS F12 F7 F8 FAHD2A FAM107A FAM177A1 FAM177B FAM181B FAM184A FAM228A FAM43A FAM78A FANCA FANCD2 FANCE FARP1 FAT2 FAT3 FAXDC2 FBF1 FBN1 FBXL13 FBXL19 FBXO16 FBXO39 FCGBP FCRL5 FERMT2 FEZF2 FGA FGB FGF9 FGFR2 FHIP2B FHOD1 FIBP FIG4 FILIP1L FLG FLNB FMN1 FNDC3A FNDC3B FNDC4 FOLR1 FREM2 FRMD6 FRMPD1 FRMPD4 FRY FSCN1 FSD1 FSIP2 FURIN FXYD5 FYB1 FZD7 GAB4 GABBR1 GABRG1 GAD1 GALNT18 GALNT5 GARIN1A GARIN1B GARIN5B GARNL3 GATAD2B GEMIN6 GFAP GFOD2 GGTLC1 GJA9 GLCE GLI4 GLIPR2 GLTP GMPPA GMPS GNB3 GNE GNPTAB GNPTG GOLGA3 GOLGA4 GOLM2 GOT2 GPC2 GPR141 GPR157 GPR179 GPR6 GPRC5C GRIA3 GRIA4 GRID2IP GRM3 GRM5 GRM7 GSR GTPBP2 H2BC5 H2BC9 H3-3A HCN3 HECTD1 HECTD3 HECTD4 HELZ2 HERC5 HEXB HGS HHLA1 HIC2 HIPK1 HIVEP2 HMCN1 HMGB1 HNRNPF HOXA5 HP HPS4 HS3ST4 HSD3B2 HSDL1 HSP90AB1 HSPA9 HSPB1 HSPG2 HTR5A HUWE1 HVCN1 HYAL3 HYDIN IARS1 IARS2 IDE IDH1 IFT122 IFT22 IFT80 IGFN1 IGLL1 IGSF9B IL12B IL17RA IL17RE IL1RAPL2 IL24 IL36R INTS6 INTS8 INTS9 INTU IPCEF1 IQCJ-SCHIP1 IQCN IRAK1 ISG20 ISM2 ITGA10 ITGAM ITGAV ITGAX ITPR2 ITPRIPL2 IWS1 JADE1 JAG1 JARID2 JAZF1 JCHAIN JPH4 KANK2 KAT6A KATNIP KBTBD2 KCNG4 KCNH2 KCNH6 KCNH7 KCNJ11 KCNT1 KCNT2 KCTD1 KCTD8 KDELR1 KDELR2 KDM1B KDM3A KDM4B KDM5A KDM5C KIAA0586 KIAA1549 KIAA1549L KIAA1958 KIDINS220 KIF21B KIF22 KIF24 KIF26B KIF2A KIF2B KIFC2 KIRREL2 KISS1R KIT KLHDC10 KLHL11 KLHL36 KLHL42 KMO KMT2A KMT2D KMT2E KRABD3 KRTAP4-2 KSR2 L3HYPDH LAMA1 LAMA2 LAMA4 LAMB2 LAMB4 LAMC2 LAMP3 LCOR LHX1 LILRB2 LIMCH1 LINGO1 LIPE LIPM LMTK2 LNX1 LPAR1 LPXN LRGUK LRP1 LRP1B LRPAP1 LRRC28 LRRC32 LRRC40 LRRC45 LRRC55 LRRC8A LRRIQ4 LRRK2 LRRN1 LRTM3 LTA4H LTBR LVRN LY6G5C LY6H LY96 LYST LZTS2 MACF1 MAFA MAGED1 MAGI1 MAGI2 MAML1 MAMSTR MAN2B1 MANSC4 MAP1A MAP3K1 MAP3K13 MAP3K19 MAP4K1 MAP6D1 MAPK1 MARK2 MARVELD3 MATN2 MBD3 MBTPS1 MCCC1 MCL1 MDC1 MDGA1 MDN1 MED1 MED12 MED12L MED15 MED4 MEIS1 MEN1 MEP1A MEP1B MEPCE MERTK METTL15 MFN2 MFSD6L MGA MGAM MGAT4B MIA2 MIIP MIMS2 MIOS MIPEP MITF MMP25 MMS19 MOGAT3 MOGS MON2 MORC2 MORN4 MPDZ MPO MRPL20 MSANTD2 MSH4 MSH6 MST1R MTBP MTDH MTSS1 MTUS2 MUC1 MUC16 MUC17 MUC2 MUC4 MUC5B MUC6 MUC7 MUCL3 MYH11 MYO18A MYO18B MYO3B MYOF MYOM1 MYRF MYT1 N4BP2 NAA60 NACAD NAP1L2 NAXD NAXE NBEA NBEAL1 NCAPD2 NCAPG2 NCF2 NCKAP1L NCOR1 NCR3 NEBL NECTIN3 NEDD4 NEFH NEK6 NEMF NEMP1 NETO2 NEUROD4 NEXN NF1 NFIC NFX1 NHLRC2 NIBAN2 NIN NIPAL2 NKX1-2 NLRC5 NLRP10 NLRP11 NME8 NOAZFP NOL8 NOTCH1 NPAP1 NPAS3 NPFFR1 NPHP1 NPHP4 NQO1 NR0B1 NR1H4 NR2C2 NRCAM NRDE2 NRK NRL NRROS NRXN1 NSRP1 NSUN7 NTMT1 NTN4 NUFIP2 NUMA1 NUP205 NUP98 NYNRIN OGDH OLFML3 ONECUT2 OPRPN OR10AG1 OR10H3 OR10V1 OR14A16 OR1N2 OR2G2 OR2M7 OR2Y1 OR4C13 OR52B6 OR52L1 OR7G2 OR9A4 OSBPL6 OTUD5 OTULINL OVCH2 P2RX6 P2RX7 P2RY14 P3H3 PABIR1 PACRG PADI3 PAG1 PAK1 PALLD PAPLN PAPPA PARK7 PARP10 PARP3 PAX1 PBK PC PCCA PCDH9 PCDHB6 PCDHB7 PCDHGA6 PCDHGB1 PCDHGB4 PCDHGC4 PCM1 PCNT PCSK6 PDE3B PDE4A PDE6A PDGFRB PDS5A PDYN PDZD2 PDZD4 PEX1 PFAS PGF PGP PGRMC2 PHACTR4 PHF11 PHF14 PHF20L1 PHF3 PHKG2 PHRF1 PIAS1 PIEZO1 PIEZO2 PIGG PIK3AP1 PIK3CB PIK3CG PKD1L1 PKDCC PKHD1L1 PKNOX2 PLA2G4D PLA2G4E PLA2G5 PLA2G7 PLA2R1 PLB1 PLCB2 PLCG1 PLCL2 PLEKHA8 PLEKHG1 PLEKHH2 PLEKHM2 PLEKHN1 PLEKHO2 PLK5 PLPPR4 PLXNA2 PMVK PNLDC1 PNLIPRP1 PNMA1 PNMA3 PODN PODXL2 POLG2 POLN PPEF2 PPIH PPM1B PPM1G PPM1J PPM1N PPP1R37 PPP1R3A PRDM1 PRDM16 PRG2 PRKAR2A PROB1 PROSER1 PRPF40A PRPF8 PRPSAP2 PRR18 PRR35 PRRC2B PRRC2C PRRT3 PRSS55 PRUNE2 PSD PSD4 PSEN2 PSMD4 PSMG3 PTCH2 PTH1R PTK2B PTPA PTPN14 PTPN18 PTPN23 PTPRF PUF60 PYGM QTRT1 RAB11FIP2 RAB11FIP4 RAB3IP RABEP1 RAD21 RAG1 RAI1 RALGAPA1 RANBP3 RAP2A RAPH1 RASA3 RASAL1 RASIP1 RASSF9 RAVER1 RBBP5 RBM19 RBM25 RBM26 RBM45 RBMX2 RBPJ RCAN3 RECK RECQL5 REP15 RETREG3 RFPL1 RFTN1 RGP1 RGS12 RGS7 RHAG RHBDD3 RHEBL1 RIC8B RIN2 RINT1 RIPOR1 RIT2 RND2 RNF157 RNF207 RNF213 RNF4 ROS1 RP1L1 RPH3A RPL19 RPL5 RPL7 RPS6KA4 RPTOR RRAGC RRBP1 RREB1 RRP9 RRS1 RTF1 RUNDC3A SAC3D1 SACS SALL2 SAMD1 SAMD5 SASH1 SCAF8 SCCPDH SCGB1C1 SCN1A SCN2A SCNN1A SCRT1 SCYL1 SEC16A SEC23B SEC61A1 SECISBP2L SEMA3A SEMA3F SEMA4B SEMA7A SENP5 SEPSECS SEPTIN4 SERBP1 SERTAD4 SESN2 SGCB SGK1 SGMS1 SGO1 SGO2 SGSH SH2B2 SH2B3 SH3PXD2A SH3PXD2B SH3RF2 SH3TC1 SHISA5 SHMT2 SHPRH SI SIGLEC9 SIPA1L1 SIRT7 SLC12A2 SLC12A4 SLC13A2 SLC13A4 SLC15A5 SLC16A11 SLC16A2 SLC16A8 SLC17A3 SLC22A12 SLC22A6 SLC23A2 SLC25A1 SLC25A16 SLC26A3 SLC26A7 SLC2A4RG SLC30A2 SLC35A3 SLC38A2 SLC38A9 SLC43A3 SLC44A2 SLC4A7 SLC5A4 SLC5A7 SLC60A1 SLC9A1 SLCO3A1 SLFN5 SLIT2 SLITRK5 SLMAP SLTM SMC4 SMCR8 SMG5 SMOC1 SMOC2 SMPD2 SNAPC3 SOBP SON SORCS3 SOS1 SOWAHA SPAG1 SPAG17 SPAG9 SPATA21 SPATA31D1 SPATA31G1 SPATA31H1 SPATS2L SPHKAP SPIDR SPPL2A SPRING1 SPRY4 SPTA1 SPTB SPTBN5 SPTSSA SQSTM1 SRCIN1 SREBF1 SRGAP1 SRP19 SRPRA SSBP4 SSH1 SSH2 SSR1 SSRP1 ST3GAL3 ST7L ST8SIA6 STAC2 STAG3 STARD9 STAT2 STAT5A STAU1 STEAP2 STK40 STMN4 STMP1 STON1-GTF2A1L STRBP STX1A STYK1 STYXL1 SUGCT SUGP1 SULF2 SULT1A2 SULT1C2 SUMO4 SUPT20H SUPT4H1 SYCP1 SYDE2 SYNE1 SYNE2 SYNE3 SYNGAP1 SYNPO2 SYNPO2L SYPL2 SYT16 SYTL5 SZT2 TAAR1 TAB2 TACC3 TADA2B TAF15 TAF5L TAF6 TANGO6 TAP1 TASP1 TAX1BP1 TBC1D10B TBC1D12 TBC1D24 TBC1D8 TBKBP1 TBL1XR1 TBL1Y TBL2 TBL3 TBX18 TBX19 TBX3 TBXAS1 TCF12 TCHH TCP1 TDP1 TDRD3 TDRD6 TEN1 TEP1 TESMIN TET2 TEX15 TEX55 TFAP2A TFAP4 TGFBRAP1 TGM1 THAP10 THAP4 THBS4 THEM4 THSD7A TICAM1 TICRR TIMM50 TIPRL TLR9 TMC7 TMC8 TMEM101 TMEM132D TMEM145 TMEM150B TMEM175 TMEM200B TMEM235 TMEM25 TMEM39B TMEM63A TMEM63C TMEM64 TMEM67 TMF1 TMPRSS4 TNFRSF11A TNFRSF21 TNIP2 TNKS TNNC1 TNNI2 TNPO1 TNRC18 TNRC6A TNS3 TONSL TOP2A TOPORS TPBGL TPD52L1 TPRN TPT1 TRAF3IP3 TRAM1 TRANK1 TRAPPC9 TRH TRHDE TRIM14 TRIM15 TRIM2 TRIM22 TRIM3 TRIM33 TRIM39 TRIM4 TRIOBP TROAP TRPC4AP TRPM6 TRPM7 TRPS1 TRRAP TRUB1 TSHZ2 TSPOAP1 TSTD2 TTC28 TTC6 TTLL2 TTLL4 TTLL7 TTN TUBG2 TUFM TUT1 TUT7 TVP23A TYSND1 TYW1B UACA UBE2E1 UBE2E3 UBE2G1 UBE3B UBE4B UBQLN1 UBQLN4 UBR1 UFL1 UGCG UGT1A10 UNC13A UNC45A UNC45B UNC5D UNK UQCC1 UROC1 UROD USH2A USP10 USP20 USP24 USP35 USP42 USP43 USP6 USP6NL USP9X USP9Y UTP14C UTP15 UTP4 VAC14 VAMP7 VAPA VCAN VCPIP1 VEGFD VGF VIM VIRMA VIT VPS13A VPS13D VPS18 VPS28 VPS33B VPS72 VRK1 VSIG10L VWA5B2 VWDE WAC WAPL WDFY1 WDFY4 WDR1 WDR18 WDR24 WDR26 WDR33 WDR44 WDR46 WDR74 WDR88 WDR97 WEE2 WIPF1 WNK1 XPO1 XRCC1 YAP1 YTHDF1 YWHAB ZBED1 ZBTB16 ZBTB18 ZBTB35 ZBTB38 ZBTB44 ZCCHC13 ZCCHC7 ZCWPW1 ZDBF2 ZDHHC19 ZEB1 ZFC3H1 ZFHX4 ZFP64 ZFTRAF1 ZFYVE26 ZGRF1 ZIC2 ZIC5 ZKSCAN1 ZKSCAN5 ZMIZ1 ZMYM6 ZMYND15 ZNF14 ZNF157 ZNF175 ZNF219 ZNF23 ZNF268 ZNF311 ZNF337 ZNF35 ZNF439 ZNF44 ZNF445 ZNF446 ZNF45 ZNF462 ZNF48 ZNF484 ZNF487 ZNF562 ZNF568 ZNF586 ZNF624 ZNF626 ZNF638 ZNF646 ZNF688 ZNF692 ZNF7 ZNF721 ZNF750 ZNF77 ZNF783 ZNF79 ZNF80 ZNF829 ZNF860 ZNRF3 ZSCAN25 ZSWIM6 ZXDC ZZEF1 ZZZ3
Column: vdaa078_suppl_supplementary_table_4.xlsx-GBM-015-Unnamed_0
Caption: the same clones and assessed the frequency of these variants across time (Figure 3; **Supplementary Table 4**)  Click here for additional data file

Genes (230): ABCD2 ACADS ACHE ACOX3 ADAM30 ADAM8 ADAMDEC1 ADAMTS6 ADAMTS7 ADGRL3 AKAP9 AKNA ALKBH4 AMD1 ANKRD50 AP2M1 APEX2 ARFGAP2 ARHGAP33 ARSJ ATAD2B ATAD3B ATF4 ATP4A ATP6V0D1 ATP6V0D2 ATRX BCAS3 BIN1 BPIFA3 C16orf78 C2CD2L C3 C6orf132 CACNA1G CASP5 CDK16 CDK20 CELF5 CEP120 COBL COL14A1 COL5A3 COQ8B CPSF1 CR1 DDX24 DDX53 DHX9 DNAAF1 DNAI7 DNAJA2 DNMT3B DR1 DSG2 DST DUSP6 DYNC1H1 EDC4 EGFR EPB41L2 EPO EVPL FAM167A FAM81A FANCM FSTL5 G6PC2 GABRP GAREM1 GBP4 GCN1 GNG3 GRIK2 GRIP1 GRP GTF2E1 H2AC8 HECW2 HLA-B HNRNPU HSD17B1 IGF2BP2 IGFLR1 IPO8 ITGA9 JAKMIP1 KCNK13 KCTD16 KDM2A KDM4C KEL KIAA1671 KIF1A KIF1C KLRB1 KMT5B KRT34 KSR1 KTN1 KYAT1 LIG1 LIG3 LONP2 LPAR2 LRBA LRRC8C MAP3K1 MAP7D1 MAPK15 MEI1 MIER3 MPP2 MRPL24 MTHFD1L MUC16 MVB12A MYH3 MYOM2 NBAS NEIL2 NFAT5 NFATC4 NFYA NHSL1 NOC3L NOTCH3 NPAP1 NRDE2 NRGN OAZ1 OBSCN OR12D3 OR1I1 OR2A5 OR52M1 OR5D18 PABPC1 PARPBP PCDHGA10 PDIA3 PER2 PIGM PIK3AP1 PITPNM2 PKHD1L1 PLA1A PLCZ1 PLEC PLG PNLIP POLD1 POLR2A POPDC1 PPP2R3C PRDM9 PRKACB PRKDC PRKG2 PRUNE2 PSMC3 PTDSS2 PTEN RAB8A RAI1 RASAL2 RBM15 RDH11 RESF1 RFWD3 RGS3 RIN3 RNF126 ROBO4 RPL3 SAMD9 SCN10A SCN8A SEC14L5 SEC63 SH2D2A SLC26A7 SLC4A9 SLIT1 SMURF2 SNW1 SPANXN1 SPIRE1 SSR1 SWT1 SYT15 TALDO1 TARDBP TAS2R42 TBC1D22B TBL3 TBX22 TFAP2D THSD7B TLR9 TMEM125 TMEM132E TMEM237 TNFRSF10A TNRC6B TP53BP1 TRIM23 TRMT5 TRPC6 TRUB2 TTN TUBB4A UNC13C UNK USP43 VAPA VCPIP1 VEPH1 VSX1 ZACN ZC2HC1A ZDHHC4 ZFAND3 ZFHX3 ZFYVE27 ZNF592 ZNF619 ZNF648 ZNF831 ZSCAN32
Column: vdaa078_suppl_supplementary_table_4.xlsx-GBM-021-Unnamed_0
Caption: the same clones and assessed the frequency of these variants across time (Figure 3; **Supplementary Table 4**)  Click here for additional data file

Genes (36): ADGRV1 AEBP1 ALPP ANKIB1 ASMT ATAD2B ATP2A3 BLK CCDC172 CDKN2C COL4A3 DENND2C DRD5 EAF1 FBXW2 FZD1 GREB1 ITGAD KIAA1217 KRTAP13-4 LRIG1 MUC2 OR2W1 PATJ PEX1 PTEN PTPRK RB1CC1 RBM48 SDK2 SLC75A1 SYNE1 TP53 TTC9C XKR6 ZNF141
Column: vdaa078_suppl_supplementary_table_4.xlsx-GBM-022-Unnamed_0
Caption: the same clones and assessed the frequency of these variants across time (Figure 3; **Supplementary Table 4**)  Click here for additional data file

Paper: PMC7388612 (part 2 of 2)
